Gene lists read by software from the paper's tables and supplementary files (Rummagene). Names were converted to human gene symbols, whatever the organism studied; row order is not kept.

Genes (25): SMAD4 SPTA1 SCN10A HMCN1 RYR3 TTN LAMA1 IVL CSMD3 RIMS1 DNAH5 TP53 SYNE1 RYR2 ERBB2 CSMD1 FLG SLC39A6 USH2A PCLO MUC16 LRP1B F5 PCDH15 PREX2
Column: 41598_2024_Article_59257.nxml-Table_1-Gene

Genes (50): PTCH1 ARID1A FAT3 NRG1 BRAF POLQ PTPRT PIK3CA TP53 SYNE1 FAT4 ARID2 LRP1B PTPRD HMCN1 BRCA2 DNAH5 IVL KMT2D ACTL7B PCDH15 USH2A RYR3 ERBB2 DCC FLG BRCA1 RIMS1 CNTNAP5 NOTCH1 PREX2 TLL1 FAM47C CSMD1 KAT6A NBEA SMAD4 SPTA1 ZNF521 APC CSMD3 CDKN2A SCN10A LAMA1 RYR2 EYS F5 SMARCA4 KRAS NTHL1
Column: 41598_2024_59257_MOESM2_ESM.xlsx-Supplementary_Table_6-Unnamed_1

Genes (67): REP15 ABCA10 ZBTB33 TP53 DUSP5 KRTAP4-2 CSMD3 PSD3 PHLDA1 PARP4 HLA-A ISCU FADS6 FOXE1 ARMC9 RALY MESP2 ANTXR2 MEOX2 OVGP1 FAM186A NOSTRIN CCL26 ADAD2 CNR2 SLC39A6 MYG1 MUC4 IZUMO1 NPEPPS KRTAP4-1 CDKN2A HDGFL2 UGT2B7 TAS2R42 KRT10 KLHL38 KRTAP4-5 CLCNKB EPSTI1 SLC29A3 SDR39U1 PRH2 KRT4 IGSF3 DHDH PSG11 PPM1E BCL6B KRTAP12-2 ARHGEF17 PPIAL4G TMPRSS13 SPTBN4 LNP1 LCE2B DMKN ZFYVE19 ORAI1 GYPB ZNF565 KLRC3 KRTAP5-1 DCLK2 AP3S1 ATXN3 PRR21
Column: 41598_2024_59257_MOESM2_ESM.xlsx-Supplementary_Table_6-Unnamed_2

Paper: PMC11026501
